Source: Rummagene, which extracts columns of genes from supplementary tables. Genes are given as human symbols even where the study used another organism, and not in the table's order.

Genes (7): DNMT3A, NRAS, SF3B1, KRAS, U2AF1, NPM1, JAK2
Column: cancers-14-03307.nxml--Mutation
Caption: genes in PBMCs was 4.9 (range: 0.2–10) and in cfDNA was 10.7 (range: 0.5–20) (**Table 2**)  Mutation tumor load in PBMCs and cfDNAFLT3-ITDKRASNPM1DNMT3ASF3B1IDH1/2JAK2NRASU2AF1

Paper: PMC9323743
